Paper: PMC5823648
Gene lists read by software from the paper's tables and supplementary files (Rummagene). Names were converted to human gene symbols, whatever the organism studied; row order is not kept.

Column: oncotarget-09-9400-s002.docx-0-Gene
Caption: 199 and 148 were differentially regulated in the differentiated and migrating CSCs datasets, respectively (**Supplementary Table 1**)
Genes (302): ABAT ADAM10 AGRN AHCY AHCYL2 AHNAK AIP ALCAM ALDH7A1 ALDOA ALDOC ANAPC1 ANKRD17 ANP32B ANXA1 ANXA2 ANXA4 ANXA5 AP2A1 AP3B1 ARHGAP1 ATIC ATP1B1 ATP2A2 ATP5F1E ATP6V0A1 ATP6V0D1 BAG6 BAIAP2 BCAT1 BET1 BRK1 BZW1 CALM3 CAP1 CAV1 CBX3 CCDC124 CCT8 CD151 CD44 CDC23 CDK5RAP3 CDS2 CEND1 CERS2 CHLSN CNDP2 COL4A1 COL4A2 COL6A1 COPB2 COPG1 CORO1C CORO2B CPNE1 CPS1 CPSF1 CRYAB CSTF3 CTBP1 CTNNA2 DAZAP1 DBNL DCTN2 DCXR DDX39B DDX42 DDX5 DNAJB6 DNAJC10 DPYSL3 EEF1A1 EEF1B2 EEF1G EHD1 EIF2AK2 EIF2S3 EIF3A EIF3CL EIF3F EIF3H EIF3K EIF3L EIF4B EIF4G2 ELAVL1 ELOB ELOC EMC1 EMC3 ETF1 EZR FABP5 FABP7 FAM186B FARSB FBL FERMT2 FKBP3 FMR1 FN1 FNTA FSCN1 FUBP1 FXR2 G3BP1 GBF1 GDI1 GDI2 GFAP GLUL GLYR1 GM2A GNPDA1 GOLM1 GPC4 GPI GPX8 GSTO1 GSTP1 GTPBP4 GYS1 H1-4 H2BC1 H3C12 HBA2 HIBCH HMGB1 HMGB2 HNRNPF HNRNPR HSPA4 IARS2 IDH1 IKBIP INS-IGF2 IPO9 ITGB8 KHDRBS1 KHSRP KRT2 LAMA1 LAMB1 LAMC1 LAMP2 LARP4B LASP1 LDHA LDHB LGALS3 LIPA LONP1 LRRFIP1 MANF MAP1LC3B2 MAP2 MAPK1 MARCKSL1 MCAM MCM6 MOB4 MRPL38 MRPL53 MRPS26 MTA2 MTPN MTX1 MYH14 MYL1 MYL6 MYO1C MYOF NACA NAP1L1 NCALD NCEH1 NDUFAF7 NDUFS8 NHERF1 NME1 NME2 NOC3L NOVA1 NOVA2 NPC2 NPEPPS NPTN NUCB2 NUDT21 OLA1 P4HA2 PABPC1 PAICS PAPOLA PCNA PDCD11 PDS5B PEBP1 PES1 PFDN5 PFKM PLOD2 PLS3 PPIA PPP1R10 PRDX2 PRDX6 PRKACA PRMT5 PRPS1 PSMA3 PSMA4 PSMA5 PSMA6 PSMA7 PSMB2 PSPC1 PTN PTPRZ1 PXDN PYGL RAB23 RAB3GAP2 RAB6A RACK1 RANBP1 RAP2B RBM25 RDX RPL13A RPL35A RPL37A RPLP1 RPS18 RPS26 RPSA RUVBL1 RUVBL2 SCCPDH SCRN1 SCYL2 SEC23B SELENOH SEPTIN7 SEPTIN9 SET SF1 SF3A1 SF3A3 SF3B2 SLC1A3 SLC25A6 SLC3A2 SLC7A5 SLIRP SMARCA1 SMC1A SMC2 SMPD1 SNRPA1 SNRPF SNX27 SOD1 SRSF2 SSB STMN1 STOML2 SUB1 TCP1 TF TFCP2 TJP1 TMEM109 TMPO TNC TOP2A TOR1AIP1 TPM4 TRIM25 TRRAP TUBB TUBB2A TUBB3 TYW3 UBA1 UBE2L3 UBE2M UBE2N UGDH UGP2 USP39 VAMP7 VCL VPS29 VPS33A VPS45 VPS4B XPNPEP1 XPO1 YWHAB YWHAE

Column: oncotarget-09-9400.nxml--Symbol
Caption: shows the predicted upstream regulators. For the differentiated cells, IPA predicted activation of microRNA 1**2**  Migrating proteome: predicted upstream regulators and downstream effectorsmiR-122*ALDOAARHGAP1LAMC1VPS4BKDM5B*CAV1EHD1FABP5IARS2PRPS1
Genes (10): ALDOA ARHGAP1 CAV1 EHD1 FABP5 IARS2 KDM5B LAMC1 PRPS1 VPS4B
